Source: Rummagene, which extracts columns of genes from supplementary tables. Genes are given as human symbols even where the study used another organism, and not in the table's order.

Genes (110): ARAF, ATR, AURKB, AXL, BRAF, CASK, CDK14, CDK15, CDK16, CDK17, CDK2, CDK20, CDK4, CDK5, CDK6, CDK7, CDK9, CHEK1, CHEK2, CSK, CSNK1A1, EGFR, EIF2AK2, EIF2AK3, ERN1, FER, GCK, GRK2, GSK3A, GSK3B, ILK, IRAK1, IRAK2, IRAK4, LATS1, LATS2, MAP2K3, MAP2K4, MAP2K5, MAP2K6, MAP2K7, MAP3K1, MAP3K11, MAP3K2, MAP3K20, MAP3K3, MAP3K4, MAP3K5, MAP3K6, MAP4K3, MAP4K5, MARK2, MARK3, MAST3, MASTL, MELK, MET, MLKL, MST1, MTOR, NEK1, NEK2, NEK3, NEK4, NEK6, NEK7, NEK8, NEK9, NPR2, OSR1, PAN3, PI4KB, PIK3C3, PIK3CB, PIK3CD, PIKFYVE, PIP4K2A, PIP4K2C, PKN1, PKN2, PLK1, PRKDC, RAF1, RIPK2, ROCK1, RPS6KB2, RPS6KC1, SGK1, SGK3, SLK, SMG1, SNRK, SRC, STK10, STK11, STK17A, STK24, STK3, STK32C, STK38L, TAOK2, TBK1, TLK1, TLK2, TNK2, TP53RK, ULK1, ULK2, ULK3, VRK2
Column: crc-23-0631_supplementary_table_s4_suppst4.xlsx-Supplementary_Table_3-Profile_compounds_in_LN229_cells_-_live_cell

Paper: PMC11342319
